Paper: PMC10565876 (part 10 of 21)
Gene lists read by software from the paper's tables and supplementary files (Rummagene). Names were converted to human gene symbols, whatever the organism studied; row order is not kept.

Column: mmc5.xlsx-NLE1-Prey
Caption: Supplemental Table S5
Genes (1429): AAK1, AARS2, AASDH, AATF, ABCA12, ABCF1, ABCF2, ABLIM1, ACACA, ACACB, ACIN1, ACO2, ACOT1, ACTN1, ACTN4, ADAR, ADD1, ADD3, ADNP, AFF4, AHCTF1, AHCY, AHNAK, AHNAK2, AHSA1, AKAP1, AKAP12, AKAP17A, ALDH18A1, ALDH3A2, ALMS1, ALYREF, AMPD2, ANAPC1, ANAPC4, ANKHD1, ANKRD17, ANKRD40, ANLN, ANP32E, ANXA1, ANXA2, ANXA5, AP3B1, APC, API5, APOBEC3B, ARCN1, ARF3, ARF4, ARFGAP1, ARFGAP2, ARHGAP1, ARHGAP17, ARHGAP21, ARHGAP29, ARHGDIA, ARHGEF10, ARHGEF17, ARHGEF2, ARID1A, ARID1B, ARID2, ARL2, ARL3, ARL6IP5, ARNT, ARPC2, ARPIN, ASAP1, ASCC3, ATF7IP, ATG2B, ATG3, ATN1, ATP5F1A, ATP5F1B, ATP6V1A, ATP9B, ATXN2, ATXN2L, BAG3, BAZ1A, BAZ1B, BAZ2A, BAZ2B, BBX, BCCIP, BCL2L2, BCL9, BCL9L, BCORL1, BEND3, BLM, BMS1, BOD1L1, BOP1, BPTF, BRAP, BRCA1, BRCA2, BRD4, BRIP1, BRIX1, BTAF1, BUB1B, BUB3, BUD13, BYSL, C1orf35, CACNA1A, CACTIN, CACUL1, CACYBP, CAD, CALD1, CALM2, CAMSAP1, CAMSAP2, CAP1, CAPZA1, CAPZB, CATSPERG, CBL, CBX3, CBX8, CCAR1, CCAR2, CCDC137, CCDC174, CCDC25, CCDC43, CCDC85C, CCDC86, CCNK, CCNT1, CCT2, CCT3, CCT4, CCT5, CCT6A, CCT8, CCZ1, CD2AP, CD2BP2, CDC16, CDC23, CDC37, CDC5L, CDC73, CDCA5, CDK1, CDK11B, CDK12, CDK2, CDK7, CDKN2AIP, CDV3, CEBPZ, CELF1, CENPC, CENPF, CENPT, CEP170, CEP43, CEP63, CFAP91, CFDP1, CFL1, CHAMP1, CHD1, CHD3, CHD4, CHD6, CHD7, CHD8, CHERP, CHMP4B, CHMP5, CHORDC1, CHTF18, CIAPIN1, CIC, CIP2A, CKAP5, CLASP1, CLASP2, CLCN7, CLIC1, CLINT1, CLIP1, CLMN, CLSPN, CLTC, CLUH, CMSS1, CMTR1, CNDP2, CNN2, CNN3, CNOT12, CNTRL, COIL, COMMD8, COPA, COPB1, COPB2, COPG2, COPRS, COPS5, COPZ1, COPZ2, CORO1B, CORO1C, CPNE3, CPSF1, CPSF3, CPSF6, CPSF7, CREBBP, CRK, CRKL, CRNKL1, CROCC, CRYBG2, CRYBG3, CS, CSDE1, CSE1L, CSNK2B, CSRP1, CSTB, CSTF2, CSTF2T, CT45A1, CTBP2, CTDP1, CTNNA1, CTNNBL1, CTNND1, CTPS1, CTTN, CTTNBP2, CUX1, CWC15, CWC22, CWC27, CWF19L1, CWF19L2, DAD1, DARS1, DBN1, DBNL, DCAF13, DCP1A, DCP1B, DDB1, DDHD1, DDOST, DDX1, DDX10, DDX17, DDX18, DDX21, DDX24, DDX27, DDX31, DDX3X, DDX41, DDX42, DDX49, DDX5, DDX50, DDX54, DDX55, DDX56, DDX6, DEK, DERL1, DFFA, DHRS2, DHX15, DHX16, DHX29, DHX33, DHX38, DHX8, DHX9, DIAPH2, DIDO1, DIP2A, DIS3, DKC1, DLG1, DLG5, DLGAP5, DNAH14, DNAJB1, DNAJC17, DNAJC8, DNAJC9, DNM1L, DNMBP, DNMT1, DNTTIP2, DPYSL2, DPYSL3, DPYSL4, DRG2, DSC1, DSG1, DSG2, DSP, DTX3L, DUS2, DVL2, DVL3, DYNC1H1, DYNC1LI1, DYNC1LI2, E2F6, EBNA1BP2, EDC4, EDF1, EEF1A1, EEF1A2, EEF1D, EEF1G, EEF2, EFHD2, EFTUD2, EHBP1, EIF2A, EIF2AK2, EIF2S1, EIF2S2, EIF3A, EIF3B, EIF3C, EIF3D, EIF3F, EIF3G, EIF4A1, EIF4A3, EIF4B, EIF4ENIF1, EIF4G2, EIF4H, EIF5, EIF5A, EIF5B, ELAC2, ELAVL1, ELF2, ELOA, ELOC, ELP4, EMD, EMSY, ENAH, ENO1, ENTREP1, EP400, EPB41, EPHA2, EPRS1, EPS15, EPS15L1, EPS8L2, ERBIN, ERC1, ERCC5, ERH, ESF1, ESYT1, ETF1, EXOSC10, EXOSC4, EYA3, EZR, FAM107B, FAM120A, FAM135A, FAM32A, FAM50A, FAM91A1, FASN, FBL, FEN1, FERMT2, FHL1, FHOD1, FIGNL1, FIP1L1, FKBP3, FKBP4, FLNA, FLNB, FLNC, FLYWCH2, FNBP4, FOXK1, FOXK2, FOXM1, FSCN1, FTH1, FTSJ3, FUBP1, FUBP3, FUS, FXR1, G3BP1, G6PD, GABPA, GAPDH, GAPVD1, GART, GATAD2A, GATAD2B, GCN1, GEMIN5, GGA3, GIGYF2, GLO1, GLOD4, GLYR1, GMPS, GNB2, GNL2, GNL3, GON4L, GPATCH1, GPATCH11, GPATCH4, GPATCH8, GPHN, GPKOW, GSDME, GSE1, GSPT1, GTF2A1, GTF2B, GTF2E1, GTF2E2, GTF2F1, GTF2F2, GTF3C1, GTF3C3, GTF3C4, GTF3C5, GTPBP4, H1-0, H1-1, H2BC15, H4C1, HACD3, HAT1, HAUS6, HBS1L, HCFC1, HDAC2, HDAC5, HDGF, HDGFL2, HDLBP, HEATR1, HEXIM1, HGS, HIVEP1, HK1, HLCS, HLTF, HMGA1, HMGB1, HNRNPA0, HNRNPA1, HNRNPA2B1, HNRNPA3, HNRNPAB, HNRNPC, HNRNPD, HNRNPDL, HNRNPF, HNRNPK, HNRNPL, HNRNPM, HNRNPR, HNRNPU, HNRNPUL1, HP1BP3, HS1BP3, HS2ST1, HSF1, HSP90AA1, HSP90AB1, HSP90B1, HSPA1A, HSPA4, HSPA5, HSPA6, HSPA8, HSPA9, HSPB1, HSPH1, IARS1, IBTK, IFI16, IFIT5, IFT74, IGBP1, IGF2BP2, IK, IL27, ILF3, ILKAP, IMP3, INPP5F, INPPL1, INTS12, INTS13, INTS4, INTS9, IPO7, IRF2BP2, IST1, ISY1, ITPRID2, ITSN2, IWS1, JMJD1C, JPT1, JUN, JUNB, JUP, KANK2, KANSL1, KANSL3, KDM2A, KDM3A, KDM3B, KEAP1, KHDRBS1, KHSRP, KIAA1143, KIAA1217, KIAA1671, KIF11, KIF15, KIF18A, KIF20B, KIF23, KIF2A, KIF2C, KIF4A, KIF5B, KLC1, KLC2, KMT2A, KMT2B, KNL1, KNOP1, KNTC1, KPNB1, KPRP, KRI1, KRT18, KTN1, L3MBTL2, LARP1, LARP4, LARP7, LAS1L, LASP1, LBR, LCP1, LDHA, LDHB, LEMD3, LENG8, LGALS1, LIG1, LIG3, LIMA1, LIMCH1, LIMD1, LIN54, LLGL1, LMNA, LMO7, LPP, LRPPRC, LRRC59, LRRC7, LRTM3, LRWD1, LSG1, LSM14B, LUC7L2, LUC7L3, LUZP1, LZIC, MACF1, MACROH2A1, MAGEA4, MAGED2, MAGOHB, MAP1B, MAP2, MAP3K20, MAP4, MAP7D3, MAPT, MASTL, MATR3, MB21D2, MBNL1, MBOAT7, MCCC1, MCCC2, MCM3, MCM3AP, MCM4, MCM6, MDC1, MDN1, ME2, MECP2, MED1, MED23, MED6, MEF2D, MEPCE, METTL14, METTL3, MFAP1, MGA, MICAL3, MICALL1, MIDEAS, MIS18A, MIS18BP1, MISP, MKI67, MLH1, MLLT1, MNAT1, MORC2, MPHOSPH10, MPRIP, MRE11, MRTFB, MSANTD2, MSH2, MSH6, MSN, MTA1, MTA2, MTDH, MTHFD1, MTR, MTUS1, MYBBP1A, MYEF2, MYH14, MYH9, MYO1B, MYO6, MYSM1, N4BP1, N4BP2, NAA10, NAA35, NAA50, NAB2, NACA, NACC1, NANP, NAP1L1, NAP1L4, NASP, NAT10, NBN, NCAPD2, NCAPG, NCAPH, NCK1, NCOA2, NCOA6, NCOA7, NCOR1, NCOR2, NECAP1, NEDD4, NEDD4L, NEDD8, NEK9, NELFA, NELFCD, NELFE, NES, NF1, NF2, NFAT5, NFIA, NFIC, NFKB2, NFRKB, NHLRC2, NIFK, NKRF, NLE1, NME1-NME2, NMNAT1, NMT1, NOC2L, NOC3L, NOL10, NOL11, NOL6, NOL8, NOLC1, NONO, NOP14, NOP2, NOP56, NOP58, NPAT, NPLOC4, NPM1, NR2C1, NR2C2, NR3C1, NSA2, NSD2, NSD3, NSF, NSFL1C, NSRP1, NSUN2, NT5C2, NUCKS1, NUCLEOLIN, NUDC, NUDCD1, NUDCD3, NUDT21, NUDT5, NUFIP2, NUMB, NUMBL, NUP107, NUP133, NUP153, NUP160, NUP214, NUP37, NUP50, NUP88, NUP98, OGA, OGFOD1, OGT, ORC2, ORC3, OSBPL1A, PA2G4, PABPC1, PABPC4, PABPN1, PAGE2, PAICS, PAIP1, PAK2, PAK4, PALD1, PALLD, PALM2AKAP2, PAPOLA, PAPOLB, PAPOLG, PAPSS1, PARD3, PARG, PARN, PARP1, PARP12, PARP4, PATJ, PATL1, PAXBP1, PBK, PC, PCBP1, PCBP2, PCCA, PCCB, PCF11, PCM1, PCMT1, PCNA, PCNP, PCNT, PDAP1, PDCD11, PDCD4, PDLIM4, PDLIM5, PDLIM7, PDS5A, PDS5B, PDXDC1, PEAK1, PELP1, PES1, PEX5, PFDN2, PFKFB2, PFN2, PGAM1, PGRMC2, PHACTR4, PHAX, PHB2, PHC1, PHC3, PHF10, PHF12, PHF20L1, PHF21A, PHF3, PHGDH, PHRF1, PI4K2B, PIH1D1, PINX1, PKM, PLAA, PLEC, PLEKHA5, PLIN3, PLRG1, PML, PMS1, PMS2, PNISR, PNN, POGZ, POLA1, POLD1, POLD3, POLDIP3, POLH, POLR1E, POLR2A, POM121, POM121C, POTEF, PPFIBP1, PPHLN1, PPIA, PPIB, PPIG, PPIL2, PPIL4, PPM1G, PPME1, PPP1CA, PPP1CB, PPP1R10, PPP1R12A, PPP1R13L, PPP1R9B, PPP2R3A, PPP3CA, PPP4R3A, PPP4R3B, PPP6R3, PPWD1, PQBP1, PRCC, PRDX1, PRDX3, PRDX6, PREX1, PRKDC, PRMT1, PRMT5, PRPF3, PRPF31, PRPF4, PRPF40A, PRPF6, PRPF8, PRRC2A, PRRC2B, PRRC2C, PRUNE1, PSIP1, PSMB3, PSMD1, PSMD12, PSMD2, PSMD3, PSMD4, PSMD8, PSME3, PSME3IP1, PSPC1, PTBP1, PTK2, PTPN1, PTPN11, PTPN12, PTPN2, PTPN23, PUF60, PUM3, PUS7, PXN, PYGL, QKI, QRICH1, QSER1, RAB11FIP5, RACGAP1, RACK1, RAD18, RAD21, RAI14, RALY, RAN, RANBP1, RANBP2, RANBP3, RANGAP1, RARS1, RAVER1, RB1, RBBP4, RBBP6, RBL1, RBM10, RBM11, RBM12, RBM14, RBM17, RBM19, RBM22, RBM25, RBM27, RBM28, RBM33, RBM34, RBM39, RBM5, RBM6, RBMS1, RBMX, RCC2, RECQL, RECQL5, RELA, REPS1, REXO4, RFC1, RFC4, RFX1, RHBDL3, RIC8A, RIF1, RIPK2, RNF113A, RNF2, RNF20, RNF213, RNMT, RNPS1, ROBO2, RP9, RPA1, RPA3, RPAP3, RPF2, RPL10, RPL11, RPL13, RPL13A, RPL14, RPL15, RPL17, RPL18, RPL18A, RPL19, RPL21, RPL22, RPL23, RPL23A, RPL24, RPL26, RPL27, RPL27A, RPL28, RPL3, RPL30, RPL35A, RPL4, RPL5, RPL6, RPL7, RPL7A, RPL8, RPL9, RPLP0, RPLP2, RPRD2, RPS11, RPS12, RPS14, RPS15A, RPS16, RPS2, RPS20, RPS21, RPS23, RPS24, RPS25, RPS26, RPS3, RPS3A, RPS4X, RPS6, RPS6KA1, RPS7, RPS8, RPS9, RPUSD2, RRAGA, RRBP1, RRP12, RRP15, RRP1B, RRS1, RSBN1, RSBN1L, RSF1, RSL1D1, RSRC2, RTCB, RTF1, RTN4, RUVBL1, RUVBL2, SAFB, SAFB2, SAGE1, SAMHD1, SAP130, SAP30BP, SAPCD2, SARNP, SART1, SART3, SBNO1, SCAF1, SCAF11, SCAF4, SCAF8, SCML2, SDAD1, SDCBP, SEC16A, SEC23IP, SEC24B, SENP1, SENP6, SERBP1, SET, SETD2, SETX, SF1, SF3A1, SF3A2, SF3A3, SF3B1, SF3B2, SF3B3, SFPQ, SFSWAP, SGO2, SH3BP5L, SH3KBP1, SH3PXD2B, SHC1, SHCBP1, SHMT2, SHROOM2, SHTN1, SIN3A, SIN3B, SIPA1L1, SIRT2, SIX4, SKA3, SLAIN2, SLBP, SLC12A4, SLC1A5, SLC25A11, SLC25A27, SLC25A3, SLC25A5, SLC25A6, SLC3A2, SLC4A1AP, SLC7A5, SLK, SLTM, SLU7, SLX9, SMARCA4, SMARCA5, SMARCAD1, SMARCC1, SMARCE1, SMCHD1, SMCR8, SMNDC1, SMTN, SNAP23, SNAP29, SND1, SNRNP200, SNRPA1, SNRPD1, SNRPD2, SNRPD3, SNRPE, SNRPF, SNRPG, SNRPN, SNW1, SNX1, SNX19, SNX2, SNX4, SNX9, SON, SOX9, SP100, SPAG5, SPAG7, SPATS2L, SPDL1, SPEG, SPEN, SPTY2D1, SRCAP, SRFBP1, SRP54, SRP68, SRRM1, SRRM2, SRRT, SRSF11, SRSF6, SSB, SSH3, SSRP1, ST13, STAG1, STAM2, STAMBP, STAT1, STAT2, STAT3, STAU1, STAU2, STEAP3, STIP1, STK38, STK38L, STMN1, STRAP, STRBP, STRIP1, STRN3, STRN4, STT3A, SUB1, SUGP1, SUGP2, SUGT1, SUPT16H, SUPT6H, SURF4, SURF6, SVIL, SWAP70, SYMPK, SYNCRIP, SYNE1, SYNJ2, SYNPO, SYTL2, SZT2, TAB2, TACC1, TADA3, TAF1, TAF15, TAF2, TAF3, TAF4, TAF6, TAF7, TAF9, TAGLN, TAGLN2, TANC2, TANGO6, TARDBP, TARS1, TASOR, TASOR2, TBC1D15, TBC1D8, TBL3, TCERG1, TCF20, TCOF1, TCP1, TDP2, TEAD1, TEX10, TFCP2, TFE3, TFIP11, THOC2, THOP1, THRAP3, TIPRL, TJP1, TKT, TLE3, TLK2, TLN1, TMEM33, TMOD3, TMPO, TMSB4X, TNS3, TOP1, TOP2A, TOP2B, TOPBP1, TOR1AIP1, TOX4, TP53BP1, TP53BP2, TPD52L2, TPM3, TPR, TPX2, TRIM24, TRIM25, TRIM28, TRIM33, TRIO, TRIP6, TRMT1L, TRMT5, TRMT6, TSN, TSR1, TTC1, TTF2, TTLL6, TUBA1B, TUBA1C, TUBA3E, TUBB, TUBB3, TUBB6, TUFM, TWF1, TWF2, TXNDC9, TXNL1, TXNRD1, TYMS, U2AF2, U2SURP, UBA1, UBA3, UBAP2, UBAP2L, UBC, UBE2M, UBE2O, UBE2V1, UBP1, UBR5, UBXN7, UFD1, UIMC1, UNC45A, URB1, URB2, USO1, USP10, USP14, USP15, USP24, USP28, USP36, USP5, USP7, USP9X, UTP14A, UTP20, UTP3, UTRN, VAPA, VAPB, VARS1, VBP1, VCL, VCP, VCPIP1, VDAC1, VDAC2, VDAC3, VEZF1, VIM, VPS50, VPS72, VRK2, WAC, WAPL, WARS1, WASF2, WBP11, WBP4, WDHD1, WDR3, WDR33, WDR36, WDR43, WDR5, WDR55, WDR70, WDR83, WIPI1, WIPI2, WIZ, WNK1, WRN, WRNIP1, WWOX, XAB2, XIAP, XPC, XPO1, XRCC1, XRCC5, XRCC6, XRN1, XRN2, YAP1, YARS1, YEATS2, YKT6, YLPM1, YTHDC1, YTHDF1, YTHDF2, YTHDF3, YWHAB, ZBTB10, ZBTB21, ZBTB32, ZBTB33, ZBTB9, ZC3H11A, ZC3H13, ZC3H14, ZC3H18, ZC3H4, ZC3HAV1, ZCCHC17, ZCCHC8, ZDBF2, ZEB1, ZFC3H1, ZFP91, ZFR, ZFYVE16, ZGRF1, ZHX1, ZHX2, ZHX3, ZMYM1, ZMYM2, ZMYM3, ZMYM4, ZNF106, ZNF148, ZNF185, ZNF207, ZNF217, ZNF280C, ZNF281, ZNF316, ZNF318, ZNF384, ZNF451, ZNF512, ZNF516, ZNF532, ZNF592, ZNF598, ZNF608, ZNF609, ZNF638, ZNF644, ZNF830, ZRANB2, ZXDB, ZYX

Column: mmc5.xlsx-NLE1-PreyGene
Caption: Supplemental Table S5
Genes (1429): AAK1, AARS2, AASDH, AATF, ABCA12, ABCF1, ABCF2, ABLIM1, ACACA, ACACB, ACIN1, ACO2, ACOT1, ACTN1, ACTN4, ADAR, ADD1, ADD3, ADNP, AFF4, AHCTF1, AHCY, AHNAK, AHNAK2, AHSA1, AKAP1, AKAP12, AKAP17A, ALDH18A1, ALDH3A2, ALMS1, ALYREF, AMPD2, ANAPC1, ANAPC4, ANKHD1, ANKRD17, ANKRD40, ANLN, ANP32E, ANXA1, ANXA2, ANXA5, AP3B1, APC, API5, APOBEC3B, ARCN1, ARF3, ARF4, ARFGAP1, ARFGAP2, ARHGAP1, ARHGAP17, ARHGAP21, ARHGAP29, ARHGDIA, ARHGEF10, ARHGEF17, ARHGEF2, ARID1A, ARID1B, ARID2, ARL2, ARL3, ARL6IP5, ARNT, ARPC2, ARPIN, ASAP1, ASCC3, ATF7IP, ATG2B, ATG3, ATN1, ATP5F1A, ATP5F1B, ATP6V1A, ATP9B, ATXN2, ATXN2L, BAG3, BAZ1A, BAZ1B, BAZ2A, BAZ2B, BBX, BCCIP, BCL2L2, BCL9, BCL9L, BCORL1, BEND3, BLM, BMS1, BOD1L1, BOP1, BPTF, BRAP, BRCA1, BRCA2, BRD4, BRIP1, BRIX1, BTAF1, BUB1B, BUB3, BUD13, BYSL, C1orf35, CACNA1A, CACTIN, CACUL1, CACYBP, CAD, CALD1, CALM2, CAMSAP1, CAMSAP2, CAP1, CAPZA1, CAPZB, CATSPERG, CBL, CBX3, CBX8, CCAR1, CCAR2, CCDC137, CCDC174, CCDC25, CCDC43, CCDC85C, CCDC86, CCNK, CCNT1, CCT2, CCT3, CCT4, CCT5, CCT6A, CCT8, CCZ1, CD2AP, CD2BP2, CDC16, CDC23, CDC37, CDC5L, CDC73, CDCA5, CDK1, CDK11B, CDK12, CDK2, CDK7, CDKN2AIP, CDV3, CEBPZ, CELF1, CENPC, CENPF, CENPT, CEP170, CEP43, CEP63, CFAP91, CFDP1, CFL1, CHAMP1, CHD1, CHD3, CHD4, CHD6, CHD7, CHD8, CHERP, CHMP4B, CHMP5, CHORDC1, CHTF18, CIAPIN1, CIC, CIP2A, CKAP5, CLASP1, CLASP2, CLCN7, CLIC1, CLINT1, CLIP1, CLMN, CLSPN, CLTC, CLUH, CMSS1, CMTR1, CNDP2, CNN2, CNN3, CNOT12, CNTRL, COIL, COMMD8, COPA, COPB1, COPB2, COPG2, COPRS, COPS5, COPZ1, COPZ2, CORO1B, CORO1C, CPNE3, CPSF1, CPSF3, CPSF6, CPSF7, CREBBP, CRK, CRKL, CRNKL1, CROCC, CRYBG2, CRYBG3, CS, CSDE1, CSE1L, CSNK2B, CSRP1, CSTB, CSTF2, CSTF2T, CT45A1, CTBP2, CTDP1, CTNNA1, CTNNBL1, CTNND1, CTPS1, CTTN, CTTNBP2, CUX1, CWC15, CWC22, CWC27, CWF19L1, CWF19L2, DAD1, DARS1, DBN1, DBNL, DCAF13, DCP1A, DCP1B, DDB1, DDHD1, DDOST, DDX1, DDX10, DDX17, DDX18, DDX21, DDX24, DDX27, DDX31, DDX3X, DDX41, DDX42, DDX49, DDX5, DDX50, DDX54, DDX55, DDX56, DDX6, DEK, DERL1, DFFA, DHRS2, DHX15, DHX16, DHX29, DHX33, DHX38, DHX8, DHX9, DIAPH2, DIDO1, DIP2A, DIS3, DKC1, DLG1, DLG5, DLGAP5, DNAH14, DNAJB1, DNAJC17, DNAJC8, DNAJC9, DNM1L, DNMBP, DNMT1, DNTTIP2, DPYSL2, DPYSL3, DPYSL4, DRG2, DSC1, DSG1, DSG2, DSP, DTX3L, DUS2, DVL2, DVL3, DYNC1H1, DYNC1LI1, DYNC1LI2, E2F6, EBNA1BP2, EDC4, EDF1, EEF1A1, EEF1A2, EEF1D, EEF1G, EEF2, EFHD2, EFTUD2, EHBP1, EIF2A, EIF2AK2, EIF2S1, EIF2S2, EIF3A, EIF3B, EIF3C, EIF3D, EIF3F, EIF3G, EIF4A1, EIF4A3, EIF4B, EIF4ENIF1, EIF4G2, EIF4H, EIF5, EIF5A, EIF5B, ELAC2, ELAVL1, ELF2, ELOA, ELOC, ELP4, EMD, EMSY, ENAH, ENO1, ENTREP1, EP400, EPB41, EPHA2, EPRS1, EPS15, EPS15L1, EPS8L2, ERBIN, ERC1, ERCC5, ERH, ESF1, ESYT1, ETF1, EXOSC10, EXOSC4, EYA3, EZR, FAM107B, FAM120A, FAM135A, FAM32A, FAM50A, FAM91A1, FASN, FBL, FEN1, FERMT2, FHL1, FHOD1, FIGNL1, FIP1L1, FKBP3, FKBP4, FLNA, FLNB, FLNC, FLYWCH2, FNBP4, FOXK1, FOXK2, FOXM1, FSCN1, FTH1, FTSJ3, FUBP1, FUBP3, FUS, FXR1, G3BP1, G6PD, GABPA, GAPDH, GAPVD1, GART, GATAD2A, GATAD2B, GCN1, GEMIN5, GGA3, GIGYF2, GLO1, GLOD4, GLYR1, GMPS, GNB2, GNL2, GNL3, GON4L, GPATCH1, GPATCH11, GPATCH4, GPATCH8, GPHN, GPKOW, GSDME, GSE1, GSPT1, GTF2A1, GTF2B, GTF2E1, GTF2E2, GTF2F1, GTF2F2, GTF3C1, GTF3C3, GTF3C4, GTF3C5, GTPBP4, H1-0, H1-1, H2BC15, H4C1, HACD3, HAT1, HAUS6, HBS1L, HCFC1, HDAC2, HDAC5, HDGF, HDGFL2, HDLBP, HEATR1, HEXIM1, HGS, HIVEP1, HK1, HLCS, HLTF, HMGA1, HMGB1, HNRNPA0, HNRNPA1, HNRNPA2B1, HNRNPA3, HNRNPAB, HNRNPC, HNRNPD, HNRNPDL, HNRNPF, HNRNPK, HNRNPL, HNRNPM, HNRNPR, HNRNPU, HNRNPUL1, HP1BP3, HS1BP3, HS2ST1, HSF1, HSP90AA1, HSP90AB1, HSP90B1, HSPA1A, HSPA4, HSPA5, HSPA6, HSPA8, HSPA9, HSPB1, HSPH1, IARS1, IBTK, IFI16, IFIT5, IFT74, IGBP1, IGF2BP2, IK, IL27, ILF3, ILKAP, IMP3, INPP5F, INPPL1, INTS12, INTS13, INTS4, INTS9, IPO7, IRF2BP2, IST1, ISY1, ITPRID2, ITSN2, IWS1, JMJD1C, JPT1, JUN, JUNB, JUP, KANK2, KANSL1, KANSL3, KDM2A, KDM3A, KDM3B, KEAP1, KHDRBS1, KHSRP, KIAA1143, KIAA1217, KIAA1671, KIF11, KIF15, KIF18A, KIF20B, KIF23, KIF2A, KIF2C, KIF4A, KIF5B, KLC1, KLC2, KMT2A, KMT2B, KNL1, KNOP1, KNTC1, KPNB1, KPRP, KRI1, KRT18, KTN1, L3MBTL2, LARP1, LARP4, LARP7, LAS1L, LASP1, LBR, LCP1, LDHA, LDHB, LEMD3, LENG8, LGALS1, LIG1, LIG3, LIMA1, LIMCH1, LIMD1, LIN54, LLGL1, LMNA, LMO7, LPP, LRPPRC, LRRC59, LRRC7, LRTM3, LRWD1, LSG1, LSM14B, LUC7L2, LUC7L3, LUZP1, LZIC, MACF1, MACROH2A1, MAGEA4, MAGED2, MAGOHB, MAP1B, MAP2, MAP3K20, MAP4, MAP7D3, MAPT, MASTL, MATR3, MB21D2, MBNL1, MBOAT7, MCCC1, MCCC2, MCM3, MCM3AP, MCM4, MCM6, MDC1, MDN1, ME2, MECP2, MED1, MED23, MED6, MEF2D, MEPCE, METTL14, METTL3, MFAP1, MGA, MICAL3, MICALL1, MIDEAS, MIS18A, MIS18BP1, MISP, MKI67, MLH1, MLLT1, MNAT1, MORC2, MPHOSPH10, MPRIP, MRE11, MRTFB, MSANTD2, MSH2, MSH6, MSN, MTA1, MTA2, MTDH, MTHFD1, MTR, MTUS1, MYBBP1A, MYEF2, MYH14, MYH9, MYO1B, MYO6, MYSM1, N4BP1, N4BP2, NAA10, NAA35, NAA50, NAB2, NACA, NACC1, NANP, NAP1L1, NAP1L4, NASP, NAT10, NBN, NCAPD2, NCAPG, NCAPH, NCK1, NCOA2, NCOA6, NCOA7, NCOR1, NCOR2, NECAP1, NEDD4, NEDD4L, NEDD8, NEK9, NELFA, NELFCD, NELFE, NES, NF1, NF2, NFAT5, NFIA, NFIC, NFKB2, NFRKB, NHLRC2, NIFK, NKRF, NLE1, NMNAT1, NMT1, NOC2L, NOC3L, NOL10, NOL11, NOL6, NOL8, NOLC1, NONO, NOP14, NOP2, NOP56, NOP58, NPAT, NPLOC4, NPM1, NR2C1, NR2C2, NR3C1, NSA2, NSD2, NSD3, NSF, NSFL1C, NSRP1, NSUN2, NT5C2, NUCKS1, NUCLEOLIN, NUDC, NUDCD1, NUDCD3, NUDT21, NUDT5, NUFIP2, NUMB, NUMBL, NUP107, NUP133, NUP153, NUP160, NUP214, NUP37, NUP50, NUP88, NUP98, OGA, OGFOD1, OGT, ORC2, ORC3, OSBPL1A, PA2G4, PABPC1, PABPC4, PABPN1, PAGE2, PAICS, PAIP1, PAK2, PAK4, PALD1, PALLD, PALM2AKAP2, PAPOLA, PAPOLB, PAPOLG, PAPSS1, PARD3, PARG, PARN, PARP1, PARP12, PARP4, PATJ, PATL1, PAXBP1, PBK, PC, PCBP1, PCBP2, PCCA, PCCB, PCF11, PCM1, PCMT1, PCNA, PCNP, PCNT, PDAP1, PDCD11, PDCD4, PDLIM4, PDLIM5, PDLIM7, PDS5A, PDS5B, PDXDC1, PEAK1, PELP1, PES1, PEX5, PFDN2, PFKFB2, PFN2, PGAM1, PGRMC2, PHACTR4, PHAX, PHB2, PHC1, PHC3, PHF10, PHF12, PHF20L1, PHF21A, PHF3, PHGDH, PHRF1, PI4K2B, PIH1D1, PINX1, PKM, PLAA, PLEC, PLEKHA5, PLIN3, PLRG1, PML, PMS1, PMS2, PNISR, PNN, POGZ, POLA1, POLD1, POLD3, POLDIP3, POLH, POLR1E, POLR2A, POM121, POM121C, POTEF, PPFIBP1, PPHLN1, PPIA, PPIB, PPIG, PPIL2, PPIL4, PPM1G, PPME1, PPP1CA, PPP1CB, PPP1R10, PPP1R12A, PPP1R13L, PPP1R9B, PPP2R3A, PPP3CA, PPP4R3A, PPP4R3B, PPP6R3, PPWD1, PQBP1, PRCC, PRDX1, PRDX3, PRDX6, PREX1, PRKDC, PRMT1, PRMT5, PRPF3, PRPF31, PRPF4, PRPF40A, PRPF6, PRPF8, PRRC2A, PRRC2B, PRRC2C, PRUNE1, PSIP1, PSMB3, PSMD1, PSMD12, PSMD2, PSMD3, PSMD4, PSMD8, PSME3, PSME3IP1, PSPC1, PTBP1, PTK2, PTPN1, PTPN11, PTPN12, PTPN2, PTPN23, PUF60, PUM3, PUS7, PXN, PYGL, QKI, QRICH1, QSER1, RAB11FIP5, RACGAP1, RACK1, RAD18, RAD21, RAI14, RALY, RAN, RANBP1, RANBP2, RANBP3, RANGAP1, RARS1, RAVER1, RB1, RBBP4, RBBP6, RBL1, RBM10, RBM11, RBM12, RBM14, RBM17, RBM19, RBM22, RBM25, RBM27, RBM28, RBM33, RBM34, RBM39, RBM5, RBM6, RBMS1, RBMX, RCC2, RECQL, RECQL5, RELA, REPS1, REXO4, RFC1, RFC4, RFX1, RHBDL3, RIC8A, RIF1, RIPK2, RNF113A, RNF2, RNF20, RNF213, RNMT, RNPS1, ROBO2, RP9, RPA1, RPA3, RPAP3, RPF2, RPL10, RPL11, RPL13, RPL13A, RPL14, RPL15, RPL17, RPL18, RPL18A, RPL19, RPL21, RPL22, RPL23, RPL23A, RPL24, RPL26, RPL27, RPL27A, RPL28, RPL3, RPL30, RPL35A, RPL4, RPL5, RPL6, RPL7, RPL7A, RPL8, RPL9, RPLP0, RPLP2, RPRD2, RPS11, RPS12, RPS14, RPS15A, RPS16, RPS2, RPS20, RPS21, RPS23, RPS24, RPS25, RPS26, RPS3, RPS3A, RPS4X, RPS6, RPS6KA1, RPS7, RPS8, RPS9, RPUSD2, RRAGA, RRBP1, RRP12, RRP15, RRP1B, RRS1, RSBN1, RSBN1L, RSF1, RSL1D1, RSRC2, RTCB, RTF1, RTN4, RUVBL1, RUVBL2, SAFB, SAFB2, SAGE1, SAMHD1, SAP130, SAP30BP, SAPCD2, SARNP, SART1, SART3, SBNO1, SCAF1, SCAF11, SCAF4, SCAF8, SCML2, SDAD1, SDCBP, SEC16A, SEC23IP, SEC24B, SENP1, SENP6, SERBP1, SET, SETD2, SETX, SF1, SF3A1, SF3A2, SF3A3, SF3B1, SF3B2, SF3B3, SFPQ, SFSWAP, SGO2, SH3BP5L, SH3KBP1, SH3PXD2B, SHC1, SHCBP1, SHMT2, SHROOM2, SHTN1, SIN3A, SIN3B, SIPA1L1, SIRT2, SIX4, SKA3, SLAIN2, SLBP, SLC12A4, SLC1A5, SLC25A11, SLC25A27, SLC25A3, SLC25A5, SLC25A6, SLC3A2, SLC4A1AP, SLC7A5, SLK, SLTM, SLU7, SLX9, SMARCA4, SMARCA5, SMARCAD1, SMARCC1, SMARCE1, SMCHD1, SMCR8, SMNDC1, SMTN, SNAP23, SNAP29, SND1, SNRNP200, SNRPA1, SNRPD1, SNRPD2, SNRPD3, SNRPE, SNRPF, SNRPG, SNRPN, SNW1, SNX1, SNX19, SNX2, SNX4, SNX9, SON, SOX9, SP100, SPAG5, SPAG7, SPATS2L, SPDL1, SPEG, SPEN, SPTY2D1, SRCAP, SRFBP1, SRP54, SRP68, SRRM1, SRRM2, SRRT, SRSF11, SRSF6, SSB, SSH3, SSRP1, ST13, STAG1, STAM2, STAMBP, STAT1, STAT2, STAT3, STAU1, STAU2, STEAP3, STIP1, STK38, STK38L, STMN1, STRAP, STRBP, STRIP1, STRN3, STRN4, STT3A, SUB1, SUGP1, SUGP2, SUGT1, SUPT16H, SUPT6H, SURF4, SURF6, SVIL, SWAP70, SYMPK, SYNCRIP, SYNE1, SYNJ2, SYNPO, SYTL2, SZT2, TAB2, TACC1, TADA3, TAF1, TAF15, TAF2, TAF3, TAF4, TAF6, TAF7, TAF9, TAGLN, TAGLN2, TANC2, TANGO6, TARDBP, TARS1, TASOR, TASOR2, TBC1D15, TBC1D8, TBL3, TCERG1, TCF20, TCOF1, TCP1, TDP2, TEAD1, TEX10, TFCP2, TFE3, TFIP11, THOC2, THOP1, THRAP3, TIPRL, TJP1, TKT, TLE3, TLK2, TLN1, TMEM33, TMOD3, TMPO, TMSB4X, TNS3, TOP1, TOP2A, TOP2B, TOPBP1, TOR1AIP1, TOX4, TP53BP1, TP53BP2, TPD52L2, TPM3, TPR, TPX2, TRIM24, TRIM25, TRIM28, TRIM33, TRIO, TRIP6, TRMT1L, TRMT5, TRMT6, TSN, TSR1, TTC1, TTF2, TTLL6, TUBA1B, TUBA1C, TUBA3E, TUBB, TUBB3, TUBB6, TUFM, TWF1, TWF2, TXNDC9, TXNL1, TXNRD1, TYMS, U2AF2, U2SURP, UBA1, UBA3, UBAP2, UBAP2L, UBC, UBE2M, UBE2O, UBE2V1, UBP1, UBR5, UBXN7, UFD1, UIMC1, UNC45A, URB1, URB2, USO1, USP10, USP14, USP15, USP24, USP28, USP36, USP5, USP7, USP9X, UTP14A, UTP20, UTP3, UTRN, VAPA, VAPB, VARS1, VBP1, VCL, VCP, VCPIP1, VDAC1, VDAC2, VDAC3, VEZF1, VIM, VPS50, VPS72, VRK2, WAC, WAPL, WARS1, WASF2, WBP11, WBP4, WDHD1, WDR3, WDR33, WDR36, WDR43, WDR5, WDR55, WDR70, WDR83, WIPI1, WIPI2, WIZ, WNK1, WRN, WRNIP1, WWOX, XAB2, XIAP, XPC, XPO1, XRCC1, XRCC5, XRCC6, XRN1, XRN2, YAP1, YARS1, YEATS2, YKT6, YLPM1, YTHDC1, YTHDF1, YTHDF2, YTHDF3, YWHAB, ZBTB10, ZBTB21, ZBTB32, ZBTB33, ZBTB9, ZC3H11A, ZC3H11B, ZC3H13, ZC3H14, ZC3H18, ZC3H4, ZC3HAV1, ZCCHC17, ZCCHC8, ZDBF2, ZEB1, ZFC3H1, ZFP91, ZFR, ZFYVE16, ZGRF1, ZHX1, ZHX2, ZHX3, ZMYM1, ZMYM2, ZMYM3, ZMYM4, ZNF106, ZNF148, ZNF185, ZNF207, ZNF217, ZNF280C, ZNF281, ZNF316, ZNF318, ZNF384, ZNF451, ZNF512, ZNF516, ZNF532, ZNF592, ZNF598, ZNF608, ZNF609, ZNF638, ZNF644, ZNF830, ZRANB2, ZXDB, ZYX
